Paper: PMC9881389
Gene lists read by software from the paper's tables and supplementary files (Rummagene). Names were converted to human gene symbols, whatever the organism studied; row order is not kept.

Column: v1.xml-Table_2-Associated_gene_or_locus
Genes (11): BCL11A, CEBPA, CLU, ESR1, FTO, GCKR, MYC, PHACTR1, SNCA, TCF7L2, UPK3A
